Paper: PMC11499712
Source: Rummagene, which extracts columns of genes from supplementary tables. Genes are given as human symbols even where the study used another organism, and not in the table's order.

Column: 41598_2024_Article_76084.nxml-Table_2-Gene
Genes (42): ALB, MBL2, BNIP3, DHCR24, GSR, MGST3, MSRA, GPX5, GPX3, CAT, CCL5, GPX2, ATOX1, KRT1, CYBA, MPO, GPR156, DUOX2, GPX1, CYGB, EPHX2, GSTZ1, MT3, ANGPTL7, DGKK, GSS, APOE, DUSP1, GTF2I, EPX, GPX4, GPX6, GPX7, FOXM1, CSDE1, MPV17, AOX1, CCS, GLRX2, ALOX12, DUOX1, LPO

Column: 41598_2024_Article_76084.nxml-Table_2-Unnamed_4
Genes (42): PTGS1, PRDX5, SRXN1, NCF1, OXSR1, SELENOP, PRDX6, PRDX4, SOD1, SFTPD, STK25, SGK2, NME5, NOS2, TESMIN, PRDX1, SIRT2, PREX1, TXNDC2, SELENOS, TXNRD1, SOD2, PRDX3, SOD3, NCF2, PRDX2, NOX5, RNF7, SCARA3, PRG3, NUDT1, PXDN, IPCEF1, TXNRD2, PRNP, PDLIM1, PXDNL, PTGS2, OXR1, PNKP, TPO, TTN
